Paper: PMC7367375
Gene lists read by software from the paper's tables and supplementary files (Rummagene). Names were converted to human gene symbols, whatever the organism studied; row order is not kept.

Column: 13195_2020_Article_654.nxml--Gene_name
Caption: of degree (DC) and betweenness of centrality (BC). The top-ranked 10 hub genes were EEF**2**  Top-ranked 10 hub genes detected in the network-based meta-analysis using DEGsEEF2RPL7RPL5RPS3RPS5RPS12RPS3ARPS6RPL23ARPS24
Genes (10): EEF2, RPL23A, RPL5, RPL7, RPS12, RPS24, RPS3, RPS3A, RPS5, RPS6

Column: 13195_2020_654_MOESM4_ESM.xlsx-01_DEGs_FDR_0_05_FC_1_2-Supplementary_Table_S4_A_list_of_all_detailed_DEGs
Caption: upregulated and 366 were downregulated in the AD samples (Fig. 2a and Supplementary Table **S4**)  Additional file 4:. Supplementary Table S4. A list of all detailed DEGs
Genes (729): ABCA4, ABHD12B, ABI2, ABLIM1, ACAD9, ACO1, ADAMTSL4, ADAMTSL5, ADGRE3, ADM, AFG2B, AGFG2, AHNAK2, AKR1C2, ALAS1, ALCAM, ALDH5A1, ALKBH5, AMMECR1, AMPD3, ANAPC5, ANK1, ANKAR, AP3S2, APBB2, APBB3, APPL1, ARHGAP1, ARHGAP10, ARID2, ARPC5L, ASPDH, ASRGL1, ATP5F1E, ATP5PD, ATP6V1A, ATP6V1G1, ATR, ATXN7L3, ATXN7L3B, BAG2, BANP, BASP1, BBC3, BCAS1, BCKDHA, BCL2L13, BCL9L, BICRA, BLK, BRD10, BRME1, BRSK1, BSDC1, BTN1A1, BZW1, C11orf71, C14orf39, C16orf89, C17orf100, C1QTNF7, CA13, CA6, CACNA1A, CACNA1D, CAND2, CAPN3, CASK, CATSPERT, CAVIN2, CC2D2A, CCDC146, CCDC7, CCDC83, CCDC86, CCN6, CCNA2, CCR6, CCR7, CCT7, CD4, CDC25C, CDC42EP3, CDC50A, CDC7, CDCA3, CDH20, CDH23, CDK5RAP3, CDK7, CEACAM5, CEACAM6, CEP164, CEP290, CHAF1A, CHRM3, CHTF18, CKAP2L, CLEC12B, CLEC17A, CLEC9A, CLN3, CLPP, CLRN1, CLSTN1, CLU, CNGB1, CNIH4, CNOT1, COL27A1, COL6A3, COL9A1, COMTD1, COP1, COPA, COX11, COX5B, COX6C, COXFA4L2, CPT1A, CREG2, CROT, CSNK1A1L, CTAGE9, CTTN, CUL1, CXADR, CXCR1, CYB5R3, CYBA, CYP2A6, CYP2U1, DAAM2, DAGLB, DAPK2, DCAF12, DCAF4, DCBLD2, DCLRE1A, DCPS, DCST2, DDOST, DDX19A, DDX39A, DEDD2, DENND1C, DENND4C, DFFA, DHX9, DIDO1, DIPK2B, DKC1, DLGAP1, DNAH11, DNAH14, DNAH17, DNAJC16, DNAJC8, DNAL1, DOK3, DRC12, DTL, DTX3L, DUOXA1, E2F5, EBPL, EEF1B2, EEF2, EIF2S1, EIF4E3, EIF4EBP3, ELOVL2, ENTPD8, EPB41, EPB41L5, EPGN, EPHA1, EPS15L1, EREG, ESF1, ESYT2, FABP5, FABP6, FAF2, FAM110A, FAM185A, FAM193A, FAM50A, FBXO7, FCGR1A, FCGR2A, FCHSD2, FECH, FFAR3, FGFR1, FMO1, FOS, FPR3, FRAT1, FRG1, FSD1L, FSIP2, FSTL4, GAPVD1, GASK1A, GATB, GDF15, GET4, GGPS1, GGTA1, GIMAP5, GIMAP7, GIMAP8, GLI1, GLIPR1, GLOD5, GLT1D1, GLT8D1, GLYATL1B, GMNN, GNG10, GNG11, GNRH1, GNS, GOLPH3, GPR156, GPR173, GPR27, GPR3, GPR55, GPR68, GPSM1, GPT, GPX1, GRAP2, GRIN2C, GRK3, GRK6, GSTO2, GTF3C1, GUCY2D, GYS1, GZMB, H2AC11, H2AC15, H2AC21, H2BC18, H3-3A, H3C13, H4C2, H4C3, HAPSTR1, HBA2, HBB, HBEGF, HFE, HHIP, HINT3, HIP1R, HM13, HNRNPC, HNRNPD, HOOK2, HOXB2, HOXB3, HSD11B1, HSD11B2, HSH2D, HSPA4L, HSPA6, HSPB9, HSPBAP1, IFIT1B, IFITM3, IFNAR1, IFT20, IFT57, IGFL4, IHO1, IL12B, IL17B, IL4, ILF3, IMMP1L, INHBE, INSIG1, INSRR, IPMK, IRAG1, IRAK3, IRF2BP2, IST1, ITK, IZUMO4, JAK1, JMJD4, JOSD2, JRK, KAT2A, KCNH7, KCNH8, KCNJ2, KCNK7, KCNS1, KDM3A, KDM6A, KIAA0513, KIAA1614, KIF2A, KIFBP, KIRREL3, KLF13, KLHL14, KLHL21, KLHL27, KPNA3, KRT8, LANCL3, LARGE2, LARP4, LDHB, LEMD2, LGMN, LGR5, LHFPL5, LILRA6, LIN7A, LIPC, LIPF, LIX1, LMNTD2, LMOD1, LONRF1, LOXL1, LRRC17, LRRC39, LRRC9, LRRK1, LYSMD3, LYVE1, MACF1, MADD, MAP1A, MAP1LC3A, MAP1LC3B2, MARCKS, MCAM, MCUB, MDM4, MECP2, METRN, MFSD2A, MFSD6L, MICAL3, MMP9, MMRN1, MOB3A, MPEG1, MPP1, MRPL16, MRPL47, MRPL48, MRPS5, MS4A2, MS4A7, MSC, MT2A, MTERF4, MTHFD2L, MTIF2, MTIF3, MTMR10, MTMR4, MXD1, MXRA8, MYO16, NACAD, NACC1, NBEAL2, NDRG3, NDST1, NDUFB3, NDUFS8, NEFH, NFRKB, NHERF4, NIP7, NIPSNAP3B, NKD1, NLRP6, NLRX1, NOB1, NOL6, NPEPPS, NPM1, NR1D2, NSD1, NTRK1, NUDT16L1, NUP153, ODC1, ODF2L, OGFR, OLFML2B, OPA3, OR2A1, OR2A4, OR2B2, OR7A5, ORM1, OSTM1, OTUD4, P2RX4, P4HA2, PAFAH1B3, PAN3, PANK2, PAPLN, PAQR6, PARM1, PARP12, PARP16, PARP6, PCDHB15, PDE4B, PDGFB, PDGFRL, PDIA3, PDK4, PDLIM4, PEX16, PF4, PFDN1, PFDN5, PGAP2, PGPEP1L, PHPT1, PIGC, PIH1D2, PIK3IP1, PIK3R1, PIP, PIP4P1, PLAAT2, PLAUR, PLEKHA2, PLXNB3, PMF1, POLR1D, POLR3GL, PPBP, PPCDC, PPIB, PPID, PPL, PPM1H, PPME1, PRDX2, PRELID1, PRKACA, PRKAR1A, PRKCD, PRKCQ, PRKX, PRPF8, PRPH2, PRR5L, PSMB10, PSMB7, PSME3IP1, PTPRE, PUDP, RAB23, RAB36, RAB42, RAB43, RAB5IF, RABAC1, RAC2, RAI1, RAMP3, RAP1A, RAPGEF3, RARA, RASAL2, RBBP7, RBFOX3, RBIS, RBM17, RBM38, RBM6, RBMXL1, RC3H2, RDH14, REPIN1, RFC2, RGS16, RIOK2, RLIG1, RMND5A, RNASE6, RNASEK, RNF10, RNF170, RNF175, RNF19B, RPA2, RPL10A, RPL11, RPL18, RPL19, RPL21, RPL22, RPL23, RPL23A, RPL26, RPL27, RPL29, RPL3, RPL32, RPL35, RPL36AL, RPL5, RPL6, RPL7, RPL9, RPS11, RPS12, RPS14, RPS18, RPS24, RPS29, RPS3, RPS3A, RPS4Y1, RPS5, RPS6, RPS8, RPUSD3, RS1, RSL1D1, RSPH14, RSU1, RUSF1, S100A11, SAMD12, SAMD15, SAR1B, SART1, SBDS, SCARF1, SCN3A, SCN8A, SCP2, SEC14L1, SECISBP2, SEH1L, SELENBP1, SELENOP, SERBP1, SERPINA11, SERPINA9, SETDB2, SF3B1, SFRP2, SFXN4, SFXN5, SH3BGRL, SH3D19, SHE, SHOC1, SIGLEC16, SIM2, SKAP1, SLC16A12, SLC22A4, SLC24A5, SLC25A3, SLC25A44, SLC25A47, SLC26A2, SLC26A8, SLC2A9, SLC34A3, SLC35A4, SLC35A5, SLC36A4, SLC9A3, SLC9A9, SMG6, SMG7, SMIM29, SMOX, SMPD2, SMTNL1, SMU1, SND1, SNRNP35, SNRPD1, SNX1, SNX27, SNX6, SORD, SPAG16, SPAG5, SPATA6, SPDYA, SPESP1, SPINK4, SPNS2, SPOP, SQOR, SREK1IP1, SRP14, SRPK1, SSB, SSC4D, ST7, STARD10, SULT1B1, SUMF1, SWI5, SYN1, SYNJ1, SYT2, TAF2, TAS1R1, TAS2R39, TAS2R40, TBC1D16, TBC1D20, TBC1D9B, TBCEL, TBL1XR1, TBP, TBPL1, TBX1, TBX6, TCEA2, TCN1, TDRD6, TECPR1, TENT5C, THOC6, THRA, THRB, THUMPD1, TIMM17A, TKT, TLNRD1, TLR7, TMEM107, TMEM121B, TMEM132D, TMEM220, TMEM65, TMEM92, TMLHE, TMUB1, TNFAIP8, TNFRSF10D, TOMM34, TPD52L2, TPP1, TPT1, TREML1, TREML4, TREX1, TRIOBP, TRPV5, TSC22D2, TSFM, TSLIG3C, TSPAN18, TSPAN4, TTL, TUBD1, TULP2, TXNDC5, TXNIP, TYMS, U2AF1, U2AF1L4, UBA6, UBA7, UBE2D2, UBE2O, UBE2V2, UBR1, UCP3, UGT2B11, UGT2B28, UNK, USP33, UTS2, VILL, VMA22, VN1R1, VPS13A, VPS13D, VPS26A, VSIG10, VWA3A, WBP11, WDFY2, WDPCP, WDR3, WDR91, WFDC5, WRAP73, XPNPEP2, XTBD1, ZBED11, ZC3H3, ZCCHC2, ZDHHC17, ZDHHC9, ZFX, ZNF117, ZNF219, ZNF296, ZNF354C, ZNF385B, ZNF573, ZNF609, ZNF638, ZNF768, ZSWIM4, ZSWIM9
